Paper: PMC3772037
Source: Rummagene, which extracts columns of genes from supplementary tables. Genes are given as human symbols even where the study used another organism, and not in the table's order.

Column: pntd.0002406.pdf-2-Unnamed_2
Genes (16): IFI6, STAT1, IFI44L, ISG15, IFI35, SP110, MX1, IFIT1, IL1A, IFITM1, IFIT3, IFIH1, IFI44, IFIT2, OAS1, IRF7

Column: pntd.0002406.pdf-3-Gene_symbol
Genes (27): LY6E, GREM1, DUSP6, AKR1C3, SLC44A1, CCNE2, SPRED1, THBD, TNFSF15, CXCL6, FBP1, CLDN23, MRC1, ITGAM, ITGB3, IL1A, TRIM5, IFI44, SCG5, CCL7, HBEGF, ZBP1, RSAD2, SPP1, MMP1, EMP1, INHBA

Column: pntd.0002406.pdf-4-Unnamed_4
Genes (6): ITGB3, ITGAM, HBEGF, THBD, SCO2, PLAU
